Paper: PMC12297266
Gene lists read by software from the paper's tables and supplementary files (Rummagene). Names were converted to human gene symbols, whatever the organism studied; row order is not kept.

Column: 41598_2025_12952_MOESM3_ESM.pdf-0-Biomarkers
Genes (26): ABL1, ACTA2, AGT, AIFM2, CAV1, CCL11, CCL15, CCL18, CCL2, CCL3, CCN2, CD59, CDH1, CDH2, CHI3L1, COL1A1, COL1A2, COL3A1, COL4A2, COL5A2, CTNNB1, CX3CL1, CXCL1, CXCL10, CXCL12, CXCL13

Column: 41598_2025_12952_MOESM3_ESM.pdf-1-IGFBP2
Genes (39): IL1A, IL1B, IL2RB, IL2RG, IL33, IL6, IL7, KRT14, KRT18, LEF1, LGALS1, LGALS3, LGALS9, LOXL2, MAPK3, MMP1, MMP10, MMP12, MMP19, MMP2, MMP7, MMP9, MUC1, MUC5AC, MUC5B, NAPSA, NFE2L2, NOTCH1, PARN, PDGFA, PDGFB, PDGFD, PDGFRA, PDGFRB, PIK3CA, POSTN, PTGS2, PTX3, RTEL1
